Paper: PMC5360635
Source: Rummagene, which extracts columns of genes from supplementary tables. Genes are given as human symbols even where the study used another organism, and not in the table's order.

Column: WJG-23-1944.nxml--Gene
Caption: mentioned GWAS found several genetic variants linked to CD onset, such as NOD2 and ATG**1**  Genetic variants related to inflammatory bowel disease and autophagyNOD2ATG16L1IRGMIL-23RXIAPLRRK2ULK1VDRMTMR3
Genes (8): ATG16L1, ULK1, NOD2, MTMR3, LRRK2, VDR, XIAP, IRGM
